Paper: PMC7720622
Gene lists read by software from the paper's tables and supplementary files (Rummagene). Names were converted to human gene symbols, whatever the organism studied; row order is not kept.

Column: 12014_2020_9307_MOESM1_ESM.xlsx-Sheet1-Gene_names
Caption: in the tear samples from keratoconus group, 332 proteins in the pterygium group, and 5**1**  Additional file 1: Table S1. Proteins identified in keratoconus and control group tears. Gene names, protein names and ID, and Student´s t-test results comparing all proteins identified in keratoconus and control group
Genes (152): F2, FGG, ITIH2, KRT9, TMSB4X, PRR27, ANXA3, OPRPN, PFN1, MUC16, PPIA, H4C1, ABCA3, ORM2, KRT2, S100A6, FUCA1, PRSS3, GRN, JCHAIN, HSPB1, LCN1, USP28, PRR4, AHSG, PIP, NPC2, DMBT1, RNASET2, CD59, LTF, A1BG, TF, PLA2G2A, GAPDH, HRG, FGA, LCN2, SPRR3, PGK1, APOH, AGT, LYPD2, LYZ, KNG1, LGALS3BP, TPI1, CST3, PLG, HP, APOA1, A2M, S100A8, POLRMT, MIF, CALML5, ALB, SERPINA3, WFDC2, SFN, YWHAB, GSN, S100A4, SDF4, CCDC102B, DCD, YWHAZ, LDHA, PIGR, CD9, TTR, ANXA1, CLU, B2M, MUC5AC, ZG16B, HPX, MPO, GSTP1, SBSN, S100A11, EZR, ORM1, ALDOA, CTSL, SLPI, APOA4, SCGB2A1, ACTG1, PKM, C3, KRT5, CD14, MSLN, KRT14, SERPINC1, GANAB, TCN1, SFRP1, CFH, SERPINB1, MUC4, DNAJC3, CST1, SCGB1D1, LRG1, CST4, RARRES1, CTSG, CASP14, CP, SERPINA1, CHI3L2, CTSB, VTN, AKR1A1, PSCA, LACRT, FLG, CTSD, TIMP1, ENO1, SMR3B, RNASE4, SERPINF2, PRDX6, ACTB, PSAP, AZGP1, ITIH1, LPO, GC, PLTP, KRT10, CFB, IGL, KRT1, KRT4, PRKCSH, FGB, CAPN1, KRT19, APOD, ALDH3A1, PEBP4, HSPG2, S100A9, HRNR, ANXA5, QSOX1, HNRNPM, CAP1

Column: 12014_2020_9307_MOESM2_ESM.xlsx-Sheet1-Gene_names
Caption: The MS quantification analysis identified a total of **2**  Additional file 2: Table S2. Proteins identified in pterygium and control group tears. Gene names, protein names and ID, and Student´s t-test results comparing all proteins identified in pterygium and control group
Genes (261): MUCL1, FABP5, CP, PIGR, CD59, TPT1, C3, TF, RNASE3, ANXA5, KRT4, S100A11, QSOX1, KRT8, SERPINC1, ACTG1, CEACAM7, HLA-B, CBR1, CMPK1, OPRPN, YWHAE, TYMP, LTF, PRKCSH, GLUL, SLC34A2, CALML3, LYPD2, MSLN, STIP1, CD9, YWHAB, PRR4, SPRR1B, UBA1, CTSG, CSTA, CTSD, B2M, JCHAIN, ABCA3, SPRR3, SERPINB5, AKR1A1, HSPA8, ITIH1, MIF, TPI1, PRSS3, LRG1, APOA2, TMSB4X, APOH, RPL11, GGCT, NPC2, GC, WFDC2, COL6A6, ACTB, YWHAG, FGG, VTN, APOD, KRT14, ALB, CLU, S100A14, CALML5, ELANE, LCP1, CTSB, KRT78, CST4, F2, C4BPA, CAPN1, RNASE4, PGAM1, PEBP1, JUP, CORO1A, DAG1, IDH1, HSP90AA1, PRDX5, SON, ANXA4, TFF1, PRDX6, PRDX1, DMBT1, SCGB1D1, SBSN, SFN, SCGB2A1, S100A6, AHSG, PEBP4, APOA1, HRG, MUC16, CDC42, ARHGDIB, KNG1, YWHAQ, GRN, DNAJC3, CASP14, COMT, PPL, KRT18, HSPG2, SFRP1, ATP5F1B, ANXA3, MDH1, FBP1, CFL1, KRT5, SOD1, LSR, SELENBP1, AZGP1, LACRT, GSR, S100P, RARRES1, CXCL17, HTRA1, CST1, CFB, KRT2, MUC5AC, MMP9, ENO1, GLOD4, SERPINA3, PGK1, PLTP, PIP, CAPZB, ASAH1, APOA4, TGM2, LMNA, PSAP, HP, KRT16, NHERF1, GSTP1, HRNR, LYPD3, SMR3B, PRR27, LDHA, PLA2G2A, CD14, IL1RN, ZG16B, CTSL, ORM2, HSPA5, SERPINB4, LAP3, ANXA11, HSPB1, SLPI, S100A9, SERPINB1, CFH, SMR3A, PDIA3, DSP, S100A7, HNRNPK, GPX1, KRT1, FN1, FLG, DSG1, S100A10, PKM, CNDP2, MYH14, PLG, PPIA, PARK7, A1BG, KRT77, MPO, IQGAP1, FLG2, MTPN, UGP2, KRT9, ITIH2, SPRR1A, EZR, HPX, CLIC1, MUC4, LXN, H4C1, GAPDH, A2M, ORM1, SPARCL1, TCN1, LCN1, EPPK1, SERPINA1, P4HB, CAP1, HEBP2, SERPING1, TAGLN2, FUCA1, CROCC, CALU, S100A4, ALDH3A1, CST3, YWHAZ, CTSC, DCD, KRT19, LYZ, PFN1, PGD, ALDOA, TIMP1, TXN, SAA1, AGT, LGALS3, TACSTD2, RNH1, S100A8, FGB, FGA, CAPNS1, AHNAK, KRT10, PSCA, BLVRB, SERPINF2, LPO, TTR, KRT80, RCN1, LGALS3BP, GSN, TKT, ALDH1A1, LCN2, NUCB1, ANXA1, CHI3L2, H1-5

Column: 12014_2020_Article_9307.nxml--Gene_name
Caption: GVHD group are shown in Fig. 8. PCA scores were 76.5% for PC1 and 8.**9**  Potential biomarkers in tears for GVHD related dry eyePRTN3KRT13PLTPCHI3L2LCN1JCHAINAZGP1LTF
Genes (35): CFL1, YWHAZ, A2M, ALB, ACTN4, YWHAB, HSPA8, SPRR3, TF, KRT14, ANXA1, LRG1, S100A14, TFF1, TXN, CTSG, KRT19, HRG, KRT5, ACTB, CASP14, CFH, TKT, ITIH1, SAA4, PLG, KNG1, CFB, H4C1, MYL6, KRT4, EZR, FLG, C4BPA, S100A9

Column: 12014_2020_Article_9307.nxml--Protein
Caption: GVHD group are shown in Fig. 8. PCA scores were 76.5% for PC1 and 8.**9**  Potential biomarkers in tears for GVHD related dry eyePRTN3KRT13PLTPCHI3L2LCN1JCHAINAZGP1LTF
Genes (8): LTF, KRT13, LCN1, JCHAIN, PLTP, CHI3L2, AZGP1, PRTN3

Column: 12014_2020_9307_MOESM3_ESM.xlsx-Sheet1-Gene_names
Caption: identified a total of 208 distinct proteins in the tear samples from keratoconus group, **3**  Additional file 3: Table S3. Proteins identified in GVHD and control group tears. Gene names, protein names and ID, and Student´s t-test results comparing all proteins identified in GVHD and control group
Genes (428): AHSG, TYMP, H1-5, SPRR1B, CMPK1, HPR, NDRG2, RARRES1, C5, EZR, SERPINA7, ACTR2, KRT15, HSP90AA1, AZGP1, BASP1, SERPINF1, PEBP4, QSOX1, DBNL, SMR3B, HSPB1, PLIN3, ADIRF, PSMB1, FLG2, F12, CRISP3, UBA1, LRG1, HNRNPA2B1, ACTN1, CALML3, TXNDC17, ERO1A, GSS, PPP2R1A, ACTN4, PGK1, GPI, RPLP2, RNASE4, SERPINB5, KRT10, EEF1G, MUC1, SERPIND1, IDH1, ENO1, PLA2G2A, APOA1, CLTC, C3, CSTB, LTA4H, NPM1, PSMA5, OPRPN, TGM3, PRKCSH, BPI, SERPINA3, MT-CO2, YWHAE, KRT2, MYH9, TPM4, PPIB, CALML5, CROCC, ATP5F1B, MMP9, G6PD, KRT24, C4B, PARK7, KRT13, NHERF1, COMT, SQOR, GSTP1, CSTA, ASAH1, PRDX6, RNH1, HBA1, HSPG2, RAD23B, RPL11, ITIH4, VAT1, S100A12, RETN, EPPK1, TPT1, LDHA, GRN, RPL29, TUBB6, EEF2, RAN, FGG, FGA, KRT16, S100A8, AMBP, CTSB, S100A4, APOB, ERP29, JUP, PSAP, DSP, PKP1, GLUL, PLTP, LYPD2, MUC5AC, AZU1, TF, ARPC3, HP, LCN1, KRT12, PSMA1, PFN1, ARPC1B, CNDP2, PLEC, LGALS3, FBLN1, GSR, DSG1, ANXA5, ANXA3, FLNA, ITGB2, CANX, PLS3, CFI, RPS28, KLKB1, ITIH1, HMGB2, APOD, VCL, TIMP1, PCBP2, HPX, ATP5F1A, CD5L, FN1, CEACAM5, YWHAZ, NPEPPS, ALDOA, GDI2, PIGR, RPS5, RPSA, ALDOC, CST4, AHNAK, CYBB, PPA1, ELANE, YWHAQ, SH3BGRL3, AFM, RPLP1, PGD, ALB, C1R, PSMA3, IVL, SCEL, MYL6, TPI1, ALDH9A1, LDHB, SFRP1, MUCL1, GGCT, LPA, PSMB8, KRT8, ITGAM, SLPI, TALDO1, CHI3L1, PRTN3, LAMP2, ACTG1, SELENBP1, C7, ECM1, SERPINF2, CFB, YWHAB, AKR1A1, C4BPA, FUCA1, OLFM4, VTN, P4HB, YWHAG, UPK1B, KRT1, KRT5, PDCD6IP, S100A9, LMNA, PRR4, POF1B, ALDH1A3, ARHGDIA, ACTB, TMSB4X, PDLIM1, ATRN, EVPL, LCN2, FABP5, CD59, CAPG, SYPL1, SH3BGRL, CEACAM7, TAGLN2, H4C1, ABCA3, NCCRP1, ARPC2, GAPDH, MUC16, LUM, IL1RN, TXN, PRSS3, MIF, APOH, SAA1, CFH, CFHR1, PSMA4, A2ML1, SERPINC1, CASP14, HNRNPD, CAP1, TGFBI, TFF3, FLG, CAPZB, CFL1, SFN, ADH7, AHCY, LCP1, MDH1, LGALS7, TTR, IQGAP1, PRDX2, PPIA, HADHA, FGB, PRDX1, KRT7, CRNN, SPRR3, MYH14, MDH2, VIM, C9, PTGDS, TACSTD2, S100A11, VCP, CLU, HRNR, SLC34A2, SET, MTPN, ANXA1, CD9, ITIH2, HSPA5, HBB, CAPN1, CTSV, KRT9, RBP4, CAMP, MUC4, IGFALS, LACRT, CPPED1, PGLYRP1, ZYX, PIP, BLMH, PSCA, FBP1, ALDH1A1, HBA2, WFDC2, PON1, C1QC, DCD, AGT, S100A6, TMSB10, S100A2, PYGL, CAT, NPC2, FOLR3, HAL, C8A, SPRR1A, CORO1A, S100P, MSLN, CTSG, LGALS3BP, CLIC1, SCGB1D1, HNRNPK, PDIA3, LPO, TUBA4A, CFHR2, LAP3, MMP8, CDA, DMBT1, SERPINA1, ZG16B, H1-2, HSP90AB1, CBR1, KRT78, CP, A2M, JCHAIN, B2M, SPTAN1, KRT14, KRT4, CDC42, CRYAB, APOC3, H1-4, PGLYRP2, ANXA11, GANAB, ACTR3, HRG, TFF1, ARHGDIB, ORM1, KRT3, ARG1, CST6, SERPINB12, C8B, F2, EEF1D, AGR2, THBS1, TKT, KNG1, MPO, SAA4, SERPINB1, SERPING1, CAPZA2, APOA2, KRT19, ALDH3A1, CTSL, S100A10, NUTF2, LYZ, CST1, VDAC1, COX7A2, CHI3L2, LYPD3, KRT77, CALR, WDR1, PPL, PSMA6, PKM, MSN, LTF, PDIA6, CEACAM6, RAB7A, PRDX5, ORM2, APOA4, MVP, TCN1, SCGB2A1, PEBP1, GC, CST3, PLG, SBSN, MNDA, APOE, SERPINA6, TGM2, S100A14, CTSD, SELL, KRT18, CLEC3B, PNP, APOL1, STOM, PHGDH, A1BG, HSPA8, S100A16
